Paper: PMC12222854 (part 1 of 8)
Source: Rummagene, which extracts columns of genes from supplementary tables. Genes are given as human symbols even where the study used another organism, and not in the table's order.

Column: 41598_2025_7579_MOESM2_ESM.xlsx-Neural-Antigen
Genes (129): AFF1 AFF4 ARID1A ARID1B ARID2 ASCL1 ATF4 ATRX BMAL1 BMI1 BNC2 BRCA1 BRD2 BRD4 CASZ1 CEBPD CHAT CHD2 CHD8 CIC CREB1 CREBBP CRTC1 CTBP2 CTCF CTCFL DYRK1A E2F1 EBF3 ELF1 EP300 ERG ETS1 EZH2 FANCD2 FLI1 FOSL2 FOXC1 GABPA GATA2 GATA3 GTF3C2 GTF3C5 HAND2 HDAC2 HIF1A HOXC9 INTS10 INTS11 INTS13 ISL1 JUN JUND KDM1A KLF4 LHX2 LIN28B MAML3 MAU2 MAX MCM3 MECP2 MED1 MEF2A MEF2C MEIS1 MXI1 MYC MYCN NANOG NEUROD1 NFIB NFIC NFKB2 NRF1 OLIG2 OTX2 PBX3 PHOX2B PITX3 PRRX1 RAD21 RARA RBPJ RCOR1 REST RFX5 RNF2 RXRA SIN3A SMAD3 SMARCA4 SMARCC1 SMC1A SMC3 SMCHD1 SOX2 STAG1 STAG2 SUZ12 TAF1 TBX2 TCF12 TCF4 TEAD1 TEAD4 TFAP2A TFAP2B THAP1 THRA TOP1 TOP2B TOX TWIST1 USF1 USF2 VSX2 WDR5 YAP1 YY1 ZBTB33 ZEB1 ZFP3 ZFP30 ZMYND8 ZNF143 ZNF70 ZNF8 ZNF92

Column: 41598_2025_7579_MOESM2_ESM.xlsx-Liver-Antigen
Genes (252): AGO2 AHDC1 AR ARID3A ARID4A ARID4B ARID5B ASH2L ATF1 ATF2 ATF3 ATF4 ATF7 BCL6 BHLHE40 BMAL1 BRD4 CBX5 CEBPA CEBPB CEBPD CEBPG CHD2 CREB1 CREM CTCF DMAP1 DRAP1 E2F4 EGR1 ELF1 ELF3 EP300 ERF ESR1 ESRRA ETV4 ETV5 FOSL1 FOSL2 FOXA1 FOXA2 FOXA3 FOXJ3 FOXK1 FOXN3 FOXO1 FOXP1 FOXP4 GABPA GABPB1 GATA2 GATAD1 GATAD2A GFI1 GMEB1 HCFC1 HDAC1 HDAC2 HEY1 HIC2 HLF HMG20A HMGXB3 HMGXB4 HNF1A HNF1B HNF4A HNF4G HNRNPC HNRNPK HNRNPL HNRNPLL HOMEZ HOXA3 IRF1 IRF2 IRF9 ISL2 JUN JUND KAT8 KDM1A KDM2A KDM5A KDM5B KLF10 KMT2A KMT2B LCOR LCORL LIN54 LMNB1 MAFF MAFK MAX MAZ MED1 MIER2 MNT MNX1 MTA1 MXD1 MXI1 MYBL2 MYC NCOR1 NFE2L2 NFIA NFIC NFIL3 NFKB2 NFYA NFYB NFYC NONO NR2C2 NR2F1 NR2F2 NR2F6 NR5A1 NRF1 NRL ONECUT1 ONECUT2 PATZ1 PAXIP1 PBX2 PDS5A PDS5B PHF20 PHF21A PHF8 PITX1 POGZ PPARA PPARG PRDM10 PRDM15 PROX1 PTEN RAD21 RAD51 RARA RBFOX2 RBM22 RBM25 RBPJ REST RFX1 RFX3 RFX5 RREB1 RUVBL2 RXRA RXRB SAP130 SIN3A SIX1 SIX4 SKI SMAD3 SMAD4 SMARCC1 SMC1A SMC3 SOX13 SOX5 SOX6 SP1 SP2 SP5 SPEN SPI1 SRF STAG1 STAT1 STAT2 TAF1 TBP TBX2 TBX3 TCF12 TCF25 TCF7 TCF7L2 TEAD1 TEAD3 TEAD4 TFAP4 TFDP1 TFDP2 TFE3 THAP11 THAP9 THRA THRB TP53 TRIB3 UBTF USF1 USF2 VDR WDR5 XRCC5 YEATS2 YEATS4 YY1 ZBTB14 ZBTB21 ZBTB26 ZBTB33 ZBTB38 ZBTB40 ZFP64 ZFP91 ZFX ZFY ZGPAT ZHX2 ZMYM3 ZNF12 ZNF121 ZNF143 ZNF217 ZNF219 ZNF24 ZNF263 ZNF281 ZNF317 ZNF331 ZNF335 ZNF362 ZNF384 ZNF441 ZNF460 ZNF48 ZNF501 ZNF526 ZNF574 ZNF609 ZNF629 ZNF646 ZNF652 ZNF687 ZNF7 ZNF710 ZNF768 ZNF770 ZNF777 ZNF865 ZSCAN29

Column: 41598_2025_7579_MOESM2_ESM.xlsx-Kidney-Antigen
Genes (164): AHR AR ARID1A ARID2 ARNT ASPSCR1 ASXL1 ATF2 BRCA2 BRD4 BRD7 BRD9 CBX7 CREB1 CTCF CTNNB1 DPF2 EGR2 EHMT2 EP300 EPAS1 ETS1 EZH2 FEZF1 FOXA1 FOXL2 GLIS1 GLIS2 GTF3C1 HIC1 HIF1A HNF1B IKZF2 IKZF3 JMJD6 KAT6A KAT6B KDM1A KDM6A KLF1 KLF10 KLF8 KLF9 KMT2A KMT2D L3MBTL2 MAZ MEAF6 MED1 MEF2B MYC NANOG NCAPH2 NCOA1 NCOR1 NELFA NR3C1 NUTM1 OGT OSR2 PATZ1 PBRM1 PHF10 PHF8 PIAS1 PKNOX1 POLR3C PRDM1 PRDM10 PRDM4 PRDM6 PROSER1 RAD21 RBBP7 RELA REST RNF2 RUNX1 SCRT2 SETDB1 SIX2 SMAD2 SMAD4 SMARCA4 SMARCB1 SMARCC1 SMARCC2 SOX17 SP2 SP3 SP7 SS18 SS18L1 STAG1 SUMO2 SUPT5H SUZ12 TAF1 TCF7L2 TEAD1 TET2 THAP11 TP53 TRIM28 VCP WDR5 WT1 YAP1 YY1 YY2 ZBTB11 ZBTB17 ZBTB20 ZBTB21 ZBTB26 ZBTB44 ZBTB48 ZBTB6 ZBTB8A ZEB2 ZFHX2 ZFP2 ZFP69B ZFX ZHX2 ZIC2 ZNF10 ZNF146 ZNF157 ZNF18 ZNF189 ZNF263 ZNF335 ZNF34 ZNF341 ZNF366 ZNF382 ZNF384 ZNF394 ZNF398 ZNF426 ZNF438 ZNF449 ZNF513 ZNF518A ZNF555 ZNF558 ZNF577 ZNF585B ZNF596 ZNF600 ZNF623 ZNF629 ZNF654 ZNF680 ZNF692 ZNF697 ZNF711 ZNF76 ZNF770 ZNF843 ZSCAN20 ZSCAN4 ZXDB

Column: 41598_2025_7579_MOESM2_ESM.xlsx-Lung-Antigen
Genes (122): AFF1 AR ARNT ASCL1 ASPSCR1 ASXL2 ASXL3 ATF3 ATOH8 BACH1 BAP1 BCL3 BHLHE40 BRD2 BRD4 BRD8 CDK9 CEBPB CHD2 CREB1 CREBBP CRTC2 CTCF CUL4A DDX11 E2F6 EHF ELF1 ELL2 EP300 ESR1 ETS1 EZH2 FOS FOSB FOSL1 FOSL2 FOXA1 FOXA2 FOXF2 GABPA GATA3 GATA4 GRHL2 HDAC1 HDAC2 HES2 HIF1A HIRA HMGB1 HMGB2 HOXA7 INTS12 IRF1 JUN JUNB JUND KDM1A KDM5A KLF5 LMNB1 MAFK MAX MAZ MED1 MGA MXI1 MYC NELFCD NEUROD1 NFE2L2 NFIB NKX2-1 NME2 NR3C1 NR5A2 PAX9 PAXIP1 PBX1 PBX3 PHF8 POU2AF2 POU2F3 PRDM1 RAD21 RB1 RBL2 RELA REST RFX5 RNF2 RYBP SIN3A SIX5 SMAD3 SMARCA2 SMARCA4 SMC1A SMC3 SOX2 SP1 SREBF1 SREBF2 SUMO1 TAF1 TBP TCF12 TEAD1 TEAD4 TP53 TP63 UBR5 USF1 USF2 VCP YAP1 YY1 ZBTB11 ZBTB33 ZC3H11A ZFP36 ZNF624

Column: 41598_2025_7579_MOESM2_ESM.xlsx-Muscle-Antigen
Genes (42): ATF1 BRD4 BRD9 CASZ1 CTCF DPF2 DUX4 EHMT2 EP300 ETV6 EWSR1 EZH2 FOXO1 HDAC1 HDAC2 HDAC3 MAPK1 MED1 MITF MLXIP MTA2 MYC MYCN MYF5 MYOD1 MYOG PBRM1 PGR PRRX1 RAD21 RBBP4 SIX1 SMARCA4 SMARCC1 SNAI2 SOX10 SOX8 SS18 SUPT16H TFAP2A VDR YY1

Column: 41598_2025_7579_MOESM2_ESM.xlsx-Breast-Antigen
Genes (189): AGO1 AHR APOBEC3B AR ARID1A ARID1B ARID2 ARNT ATF7 BANP BMI1 BRCA1 BRD2 BRD4 BRD7 BRD9 CBX3 CDK9 CDKN1B CDYL2 CEBPA CEBPB CHD8 CLOCK CREB1 CREBBP CTBP1 CTCF CTCFL CTNNB1 CUX1 DNMT3A DNMT3B DPF2 E2F1 E2F4 E4F1 EBF1 EGR1 EHMT2 ELF1 ELK1 EN1 EP300 ERG ESR1 ESR2 ESRRA ESRRG EZH2 FGFR1 FOS FOSL1 FOSL2 FOXA1 FOXA2 FOXM1 GABPA GATA3 GATAD2B GREB1 GRHL1 GRHL2 GTF3C2 H2AX HCFC1 HDAC1 HDAC2 HDAC6 HEXIM1 HIF1A HSF1 JUN JUNB JUND KAT2A KAT2B KDM1A KDM4C KDM5A KDM5B KDM6A KLF9 KMT2C KMT2D LIN9 MAFB MAFK MAU2 MAX MBD2 MED1 MED12 MEN1 MNT MTA1 MYC NCAPG NCAPG2 NCOA1 NCOA3 NELFA NELFE NFIB NFKB1 NOTCH1 NR2F2 NR3C1 NRF1 NRIP1 OVOL1 PADI2 PGR PKNOX1 POLR2C POU2F1 PRRX1 RAC1 RAD21 RAD51 RARA RBPJ RCOR1 RELA REST RFX1 RFX5 RNF2 RORC RUNX2 RUVBL2 RXRA SAP30 SATB1 SFPQ SIN3A SMAD3 SMARCA4 SMARCB1 SMARCC1 SMARCE1 SMC1A SNAI2 SOX9 SPDEF SREBF2 SRF STAG1 STAG2 STAT3 STAT5A SUZ12 TAF1 TCF12 TCF7 TCF7L2 TEAD1 TEAD4 TET2 TFAP2A TFAP2C TFE3 TLE3 TOE1 TP53 TP63 TP73 TRIM22 TRIM25 TRIM28 TRPS1 VGLL1 WDR77 WWTR1 XBP1 XRCC6 YAP1 YY1 ZBTB17 ZBTB40 ZEB1 ZFX ZMYND8 ZNF143 ZNF217 ZNF24 ZNF444 ZNF574 ZNF687

Column: 41598_2025_7579_MOESM2_ESM.xlsx-Cardiovascular-Antigen
Genes (49): ATF3 BRD4 CEBPD CHD6 CTCF E2F1 ELK3 EP300 ERG ETS1 EZH2 FLI1 FOS FOXC2 FOXO1 GATA2 H2AX HIF1A HMGB1 IRF1 JUN JUNB JUND KDM1A KLF4 LMNA MAX MED1 MYC NFATC1 NFE2L2 NOTCH1 PPARG PROX1 RAD21 RBPJ RELA SIN3A SMAD2 SMARCA4 SMC1A STAG1 STAG2 TAL1 TCF21 TEAD1 TFEB TP53 YAP1

Column: 41598_2025_7579_MOESM2_ESM.xlsx-Epidermis-Antigen
Genes (85): AHR AR ARID2 ARNT ASCL1 ATF3 BATF3 BRD2 BRD4 CDK9 CREB1 CREBBP CTCF CTCFL DDX21 DNMT3A DNMT3B ELK1 EN1 EP300 EP400 ERCC6 ERCC8 ETV1 EZH2 FOS FOSL1 FOSL2 FOXA2 GATA4 GRHL3 H1-0 HDAC1 HEXIM1 HIF1A HNRNPK HSF1 IKZF1 IRF8 JUN JUND KDM1A KDM6B KLF3 KLF4 KMT2D LMNA LMNB1 MAX MED1 MITF MRTFA MRTFB MYBBP1A MYC NR2F2 NUP98 PHF8 POU5F1 PRMT1 RBPJ RCOR1 RNF2 SMAD3 SMARCA4 SMARCB1 SMC1A SNAI2 SP1 SPI1 SREBF2 SS18 STAG1 STAG2 SUPT6H TBP TEAD1 TEAD4 TFAP2A TFAP2C TP53 TP63 VDR YAP1 ZNF750

Column: 41598_2025_7579_MOESM2_ESM.xlsx-Pancreas-Antigen
Genes (36): ATF4 BACH1 BAP1 BRD4 CSTF2 CTCF ELF3 FOS FOXA1 FOXA2 GATA1 GATA6 HDAC1 HIF1A HNF1B HOXB8 IRF1 JUNB KLF4 KLF5 KLF6 MED12 MYBBP1A MYC MYRF PAX6 REST SIN3A SOX9 STAT1 TCF7L2 TFEB TOP1 TP63 ZBED2 ZEB1

Column: 41598_2025_7579_MOESM2_ESM.xlsx-Prostate-Antigen
Genes (104): AR ARID1A ASCL1 BCOR BMAL1 BMI1 BRD2 BRD3 BRD4 BRD9 CBX3 CHD1 CHD6 CREB1 CREB5 CRY1 CTCF CXXC5 DAXX E2F1 EED EHF EHMT2 EP300 ERF ERG ESR1 ETV1 EWSR1 EZH2 FOSL1 FOXA1 FOXA2 FOXP1 GABPA GATA2 GRHL2 HIF1A HNF4G HOXB13 HOXC5 HSF1 KDM1A KLF4 KLF5 LEO1 LIN9 MAX MED1 MEN1 MGA MNT MTF2 MTOR MXD1 MYC MYCN NANOG NFE2L2 NKX3-1 NR3C1 NRF1 ONECUT2 PAF1 PBX4 PIAS1 POU2F1 POU5F1 RAD21 RB1 RBL2 RELA REST RING1 RTF1 RUNX2 SFPQ SMAD3 SMARCA4 SOX9 STAT2 STAT3 SUMO2 SUZ12 TCF7L2 TEAD1 TET2 TLE3 TP53 TP63 TRIM24 TRIM28 VDR WDHD1 WDR5 XBP1 XRCC6 YAP1 YWHAZ YY1 ZFX ZFY ZMYND8 ZNF711

Column: 41598_2025_7579_MOESM2_ESM.xlsx-Adipocyte-Antigen
Genes (31): BMAL1 BRD2 BRD3 BRD4 CEBPA CEBPB CREBBP CTCF DDIT3 E2F4 EBF1 EP300 FOSL2 GPS2 HNRNPA2B1 HSF1 JUN KLF11 LMNA LMNB1 MAZ MED1 NR1H2 NR3C1 PPARG RELA RUNX1 SMARCC1 SPIN1 TEAD1 ZNF189

Column: 41598_2025_7579_MOESM2_ESM.xlsx-Digestive_tract-Antigen
Genes (152): AFF4 APC AR ATF2 ATF3 ATF4 BANP BRD2 BRD4 BRPF3 CBX3 CBX5 CCNT1 CDK11A CDK8 CDK9 CDT1 CDX2 CEBPB CNOT3 CREB1 CTCF CTNNB1 CUL3 DCP2 DOT1L E2F3 EBF1 EGR1 ELF1 ELL2 EP300 ESR2 ETV1 ETV5 EZH2 FOS FOSL1 FOXA1 FOXA2 FOXF1 FXR2 GATA1 GATA4 GATA6 GMEB2 GTF2F1 H2AX HAND1 HDAC3 HIF1A HNF4A HNRNPK HOXA4 HOXA6 HSF1 ICE1 ING2 INTS11 INTS3 IRF1 JAZF1 JUN JUND KAT7 KDM1A KDM4C KDM6A KLF5 KMT2D LEO1 MAX MBD1 MBD2 MBD4 MCM2 MEAF6 MECP2 MED1 MED12 MED16 MED26 MITF MKI67 MYC NCBP1 NCOR2 NELFA NELFCD NELFE NFYA NFYC NIPBL NR1H2 NR1H3 NRF1 ONECUT2 PAF1 PHIP POLR2C POU2F1 PPARG PPP2CA PPP2R1A QRICH1 QSER1 RAD21 RELA REST RTF1 RUNX3 RUVBL2 SIN3A SIRT1 SKP2 SMAD2 SMARCA4 SMARCC1 SMC1A SMC2 SMC3 SOX2 SOX9 SP1 SREBF1 SREBF2 SRF STAG3 SUPT5H SUPT6H TAF3 TAL1 TCF7L2 TEAD1 TEAD4 TFAP2A TFAP4 TOP1 TP53 TP63 TRIM28 USF1 VDR WDR5 XRN2 YY1 ZBTB17 ZBTB33 ZFX ZIC2 ZIC5 ZNF143

Column: 41598_2025_7579_MOESM2_ESM.xlsx-Bone-Antigen
Genes (87): BMAL1 BRCA1 BRD4 CBFB CDC73 CDK12 CEBPB CENPB CLOCK CPSF1 CPSF3 CPSF6 CSTF2 CTCF CTCFL CTR9 CUL4A DDIT3 DKC1 DTL DYRK1A EP300 EPAS1 ERCC2 ERG ESR1 ESR2 ETV6 FANCD2 FLI1 FOS FOSL1 FOXM1 FOXO1 GABPA GTF2F1 H1-4 H2BC21 HIF1A HNF1B HSF1 JUNB KLF4 MCM5 MED26 MYBL2 MYC NABP2 NAT10 NELFCD NELFE NKX2-2 NR3C1 PAF1 PAX8 PBXIP1 PCNA PPP1R10 RAD21 RBBP8 RELA RNF2 RUVBL2 SETDB1 SFPQ SMAD1 SMC1A SSRP1 STAG1 STAG2 STAT3 SUMO1 SUMO2 SUPT5H SUPT6H TAF15 TBP TCF4 TOP1 TP53 TP73 TRIM28 TUBG1 ZBTB17 ZBTB48 ZNF524 ZNF768

Column: 41598_2025_7579_MOESM2_ESM.xlsx-Uterus-Antigen
Genes (118): AFF4 AHR ARID1A ARNT ATF4 BHLHE40 BRCA1 BRD4 CDK9 CEBPB CENPA CHD2 CPSF2 CPSF3 CPSF4 CPSF6 CREB1 CSTF2 CTCF CTCFL E2F1 E2F4 E2F6 EGR1 ELK1 ELK4 ELL2 EP300 ESR1 FIP1L1 FOS FOSL2 FOXA1 FOXA2 FOXM1 FOXO1 GABPA GATA2 GATAD2A GLYR1 GTF2B GTF3C1 H2AX HCFC1 HDAC4 HDAC9 INTS11 INTS15 INTS3 JUN JUND KANSL1 KDM1A KDM5C KDM6A LARP7 MAFF MAFK MAX MAZ MBD3 MEF2D MORC2 MRE11 MXI1 MYC NELFA NELFE NFE2L2 NFIC NFYA NFYB NIPBL NPM1 NR2C2 NR2F2 NR3C1 NRF1 PCF11 PGR PHF8 PPP2R1A PRDM1 PTEN PYGO2 RAD21 RCOR1 RELA REST RFX5 RUVBL2 SETD1A SIN3A SMARCA4 SMC3 SREBF2 SRF STAT1 STAT3 SUPT5H TAF1 TBP TCF12 TCF7L2 TEAD4 TFAP2A TFAP2C TFE3 TFEB USF1 USF2 VEZF1 WDR33 YY1 ZBTB48 ZBTB7A ZFC3H1 ZNF143

Column: 41598_2025_7579_MOESM5_ESM.xlsx-Liver-DDX11L1
Genes (1573): A1BG AAR2 AASDH ABCA1 ABCC9 ABCF1 ABT1 ACAP1 ACKR3 ACKR5 ACOT7 ACOT8 ACOX2 ACSF2 ACTL10 ACTL7B ACTL9 ACY3 ADAMTS13 ADAMTS9 ADCYAP1 ADGRE2 ADGRG4 ADRA1A AFF3 AGAP2 AGAP6 AGAP9 AGBL1 AGT AIPL1 AJUBA AKR7L AKT2 ALDH3A1 ALG10 ALG8 ALKBH3 ALLC ALOX15B ALPG ALX4 AMER3 AMT ANAPC10 ANAPC15 ANGPTL8 ANK2 ANKRD40CL ANKRD42 ANKRD49 ANPEP ANTXR1 AOC1 AOC2 AOC3 AOX1 AP3B1 APBB1IP APEX1 APEX2 APOA1 APOBEC3A APOBEC3B APOC1 APOC3 APOL4 APOL6 AQP1 AQP6 AQP7 ARAP1 AREL1 ARFIP1 ARFIP2 ARHGAP22 ARHGAP24 ARHGAP27 ARHGAP31 ARHGAP9 ARHGEF10L ARHGEF25 ARL6IP5 ARMC3 ARMC9 ARMCX3 ARMCX5 ARMCX5-GPRASP2 ARPP21 ARSG ARSJ ARX ASB12 ASB2 ASB3 ASCL5 ASGR1 ASGR2 ASIC2 ASTN1 ASZ1 ATG2A ATP2A1 ATP2B4 ATP5F1B ATP6V1B1 ATXN7L1 AURKC AVPR2 AXDND1 B2M B3GALT5 B4GALNT2 BANP BARHL1 BATF BCKDHA BCL6 BECN1 BEND4 BEST1 BHLHE22 BHMT BIRC3 BLOC1S4 BLZF1 BMERB1 BOD1L2 BORCS6 BPI BPIFB1 BPIFB3 BRD8 BRWD3 BSND BST2 BSX BTBD8 C10orf105 C10orf88 C11orf58 C11orf86 C11orf87 C12orf57 C13orf46 C16orf46 C17orf114 C17orf75 C18orf63 C19orf84 C1QA C1QL2 C1QL3 C1QTNF4 C1R C1orf146 C1orf210 C1orf87 C20orf141 C21orf58 C3 C4B C5orf34 C5orf58 C6orf141 CA3 CA5A CA9 CACNA1S CACNA2D4 CACNG2 CACNG8 CALCB CALD1 CALHM1 CALML4 CALML5 CAMKK2 CAMKMT CAPN12 CAPN2 CAPN9 CAPS2 CARD14 CARHSP1 CARS1 CARTPT CASKIN2 CATIP CAV1 CBS CBX5 CCDC126 CCDC167 CCDC174 CCDC184 CCDC188 CCDC194 CCDC197 CCDC30 CCDC43 CCDC69 CCER1 CCK CCKBR CCL22 CCL26 CCNB1 CCNT1 CCR7 CCRL2 CCT8 CD244 CD300A CD300LB CD33 CD5 CD6 CD68 CD70 CD74 CD79B CD81 CDADC1 CDC123 CDC42EP5 CDCP2 CDH16 CDH23 CDH6 CDHR2 CDKN1A CDO1 CDX2 CEACAM18 CEACAM4 CEL CELA3A CENPVL3 CEP295NL CEP70 CES1 CETN1 CFAP157 CFAP206 CFAP298-TCP10L CFAP300 CFAP43 CFAP57 CFAP70 CFAP95 CFB CFLAR CFP CGB3 CGB5 CGB8 CH25H CHEK1 CHIC1 CHM CHRNB1 CHST8 CIDEC CIMIP2B CKMT2 CLEC14A CLEC17A CLEC20A CLP1 CLXN CMSS1 CMTM5 CMYA5 CNDP1 CNFN CNN1 CNPY1 CNTNAP5 CNTRL COG3 COG4 COG7 COL13A1 COL1A2 COL21A1 COL22A1 COL25A1 COL26A1 COLGALT2 COPS4 COX14 COX17 COX7A2 COXFA4L2 CPED1 CPNE6 CRADD CREB3L3 CRHR2 CROCC CRYBB1 CSAG1 CSF1 CSF2 CSF2RB CSF3 CSF3R CST5 CST9 CSTF3 CTRC CTSW CUEDC1 CUL5 CWC25 CWC27 CWF19L1 CXCL5 CXXC4 CYB561 CYP11A1 CYP27C1 CYP2D6 CYP2D7 CYP4F11 CYP7B1 CYTL1 DAD1 DAO DARS2 DBN1 DBX1 DCAF8 DCAKD DCHS1 DCST1 DCST2 DDC DDI1 DDO DDX19A DEPP1 DGKZ DGLUCY DHFR2 DHPS DHRS7B DHX38 DHX8 DIRAS2 DLC1 DMD DMRT2 DMRT3 DMRTA1 DNAAF6 DNAH9 DNAI2 DNAJA4 DNAJB13 DNAJB8 DNAJC14 DNAJC2 DNAJC5G DNASE2 DPM3 DPPA5 DPY30 DRC11 DRC7 DRGX DSE DTNA DTX3 DTX4 DUSP11 DUSP12 DUSP29 DYNC2H1 DYNLT5 DYRK4 EBNA1BP2 ECHDC1 EDN1 EDN3 EDNRB EEF1AKMT2 EEF1AKMT4 EFCAB12 EFHC2 EFHD1 EFNB1 EGFL8 EHD3 EID1 EIF1AY EIF2B1 EIF2S3B EIF3H EIF4EBP3 ELF5 EMC3 EN1 ENDOG ENO4 ENPEP ENTREP1 ENY2 EPC1 EPHA1 EPHA10 EPX ERAL1 ERBB2 ERICH6B ERLEC1 ERLN ETAA1 ETNPPL ETV2 ETV3L EXO1 EXOSC5 EXTL1 EYA3 F2 FAM111B FAM120C FAM133A FAM13A FAM174B FAM237A FAM25A FAM9A FAM9B FANCD2 FCF1 FCGBP FCGRT FCMR FERMT3 FEZF2 FFAR4 FGD3 FGF10 FGF17 FHL1 FKBP6 FLT3LG FMO1 FMO4 FMO5 FOXL1 FOXN1 FOXS1 FREM2 FRG1 FSAF1 FSTL5 FUCA2 FUT2 FYB2 FYTTD1 GAB4 GABBR1 GABPB2 GABRA2 GABRA5 GADL1 GAGE12F GAGE12H GAGE12I GAGE13 GALK2 GALR3 GANC GAP43 GAPDHS GAS2L2 GAS2L3 GATA4 GATB GBP2 GCNT7 GDAP1L1 GDF15 GDF2 GDF5 GDPD2 GEMIN7 GET1 GFM2 GFRA4 GGT1 GGT6 GGTLC2 GH1 GIMAP8 GIN1 GIPR GJB1 GJB4 GJC3 GJD3 GLA GLI1 GLIPR1L2 GLMP GLOD5 GLRA1 GLRA3 GLUD2 GLYATL1 GMCL2 GMFG GMPR2 GNA15 GNAT1 GNG11 GNG14 GNG8 GNRH2 GOLPH3L GOT1 GP9 GPATCH11 GPATCH2L GPHA2 GPN2 GPR158 GPR17 GPR35 GPR37L1 GPR42 GPR50 GPR62 GPRIN2 GPX2 GRB7 GREB1 GRIA4 GRIP2 GRM1 GRM4 GRP GSDMA GSG1L2 GSTT4 GTF2E1 GTF2H2C GTF2H3 GTF2H4 GTF2IRD2 GTF2IRD2B GTPBP10 GTPBP8 GUCA2B H1-8 H2AC18 H2AC19 H2AC21 H2BC10 H2BC18 H2BC21 H2BW1 H3C14 H3C15 H3C8 H3Y1 H4C11 H4C12 H4C14 H4C9 HAP1 HAPLN4 HARS2 HAS1 HAX1 HBZ HCK HEATR1 HEATR5B HEATR6 HECA HENMT1 HERC6 HFE HIF1AN HIF3A HINT3 HIPK4 HJV HLA-DMA HLA-DOA HLF HM13 HMCN1 HMGCS2 HNF1A HNF1B HORMAD2 HOXA3 HOXA6 HOXA7 HOXB1 HOXB13 HOXB7 HOXC5 HOXD12 HOXD9 HPD HPGD HRCT1 HRH1 HSFX1 HSH2D HSPA4 HSPB7 HSPH1 HTR1E HTR3A HTR5A HUS1B HYAL1 HYCC1 HYDIN ICAM2 ICAM4 IDH3B IDS IFITM2 IFNAR1 IFNL3 IFRD1 IFT52 IGLON5 IGSF1 IGSF21 IKBKG IL17B IL1RAP IL27 IL2RB IL3 IL4I1 IMMP1L IMPA1 ING4 INHBE INO80B INTS2 INTS8 IRAG1 IRF9 IRGC ISG15 ISLR ISX ISY1-RAB43 ITFG2 ITGBL1 ITIH3 ITPK1 IZUMO1 IZUMO2 JAM2 KBTBD12 KBTBD6 KCNE5 KCNF1 KCNG4 KCNJ4 KCNJ8 KCNMB1 KCNN2 KDM8 KIAA0513 KIAA1143 KIF15 KIF18A KIF20A KIR2DL3 KISS1 KLF17 KLHDC4 KLHDC7A KLHL35 KLK14 KLK7 KLKB1 KNCN KNL1 KRABD4 KRT13 KRT14 KRT15 KRT20 KRT3 KRT31 KRT33A KRT33B KRT34 KRT78 KRT9 KRTAP10-11 KRTAP10-7 KRTAP2-1 KRTAP4-16 KRTAP4-5 KRTAP5-10 KRTAP5-3 KRTAP5-4 KYAT1 LAG3 LAIR1 LAMA4 LAMB3 LANCL2 LAPTM5 LCE1A LCN2 LDAH LDB2 LDHC LEFTY1 LEFTY2 LENEP LGALS2 LGALS7 LGALS7B LGR5 LIF LILRA2 LILRB3 LIMS2 LIN28A LIN37 LINGO1 LMTK2 LOC122455340 LOC122455342 LRG1 LRPPRC LRR1 LRRC15 LRRC25 LRRC3B LRRC49 LRRC4B LRRN4CL LRRTM1 LRTM2 LSAMP LSG1 LSM6 LTA LTBP1 LTF LTK LTV1 LVRN LY6G5B LYSMD1 LZTFL1 MACF1 MAGEA1 MAGEA12 MAGEA2 MAGEA4 MAGEA9 MAGEA9B MAGED2 MANEAL MARK3 MARK4 MARS1 MATK MBNL3 MBP MCM8 MCMDC2 MDH1 MDN1 MDP1 MED24 MED25 MED28 MED30 MEIKIN METTL15 METTL17 MFAP4 MGAT5B MICB MID1IP1 MKRN3 MLH1 MLKL MLXIPL MMACHC MMP19 MOB3B MORC1 MOS MOSPD3 MOV10 MOV10L1 MPG MPL MPV17L MPZL2 MRE11 MRFAP1L1 MRGPRG MRO MRPL50 MRPL58 MRPS15 MRPS18B MRPS21 MRPS28 MRRF MRS2 MSANTD1 MSH4 MSTO1 MT1E MTERF1 MTFMT MTIF2 MTMR8 MTREX MTTP MUC3A MUC4 MUC5AC MUCL3 MVB12A MVP MXI1 MXRA7 MYBPHL MYC MYCN MYEOV MYH6 MYH7 MYL3 MYL7 MYLK2 MYO15A MYO1G MYO7B MYOZ3 NAALADL1 NACA NAP1L3 NARS1 NAT10 NBN NBPF11 NCF1 NCR2 NDUFAF1 NDUFC2 NEDD8-MDP1 NES NEU4 NEURL3 NEUROD1 NEXMIF NFKBIZ NGEF NIBAN3 NIF3L1 NINJ2 NIPAL2 NKX2-2 NKX6-3 NMBR NME7 NME9 NMT1 NOCT NODAL NOL12 NOL6 NOL7 NONO NOP58 NOS3 NOTCH4 NPAS4 NPFFR2 NPHS1 NPIPA2 NPIPB3 NPLOC4 NPM3 NR0B2 NR2C2AP NR2F1 NRL NRXN3 NSA2 NSRP1 NSUN3 NTF3 NTRK2 NTRK3 NUDT15 NUDT17 NUDT5 NUF2 NUP58 NUP62CL NUP88 NUPR1 OCSTAMP OLFM2 OLFM3 OMP OPN1LW OR3A2 OR6B3 ORC5 OS9 OSGEP OSR1 OTOP3 OTOS OTUD3 OXER1 P2RX1 P3R3URF PABIR3 PACRGL PAGE4 PAH PAN2 PAX9 PBDC1 PBXIP1 PCCB PCDH11Y PCDHGB4 PCDHGB5 PCDHGC3 PCOLCE PCP4 PCP4L1 PCSK2 PCSK9 PDE4B PDE4DIP PDE6B PDPN PDZK1IP1 PDZRN4 PEBP4 PEX3 PFDN5 PFDN6 PFKFB1 PGAP3 PGGT1B PGLYRP2 PGLYRP4 PHYHD1 PIF1 PIGH PIH1D2 PIN4 PIPOX PIR PITPNM2 PKD2L1 PLA2G2A PLA2G2D PLA2G2E PLA2G3 PLCD4 PLD4 PLEKHA4 PLEKHA6 PLEKHG4 PLEKHM3 PLGRKT PLPP7 PLPPR1 PLVAP PNLDC1 POLR1F POLR2J2 POLR3B POLR3C POM121C POM121L12 POM121L2 PON1 PON3 POTEF POTEH POTEJ POTEM POU2AF3 POU5F1B PPIL3 PPIP5K2 PPP1R10 PPP1R15B PPP1R8 PPP2R5E PRAC1 PRAC2 PRAM1 PRCC PRDM1 PRDM6 PRDM9 PREPL PRIM1 PRIM2 PRKAR1A PRND PROC PRP4K PRR20A PRR20B PRR20C PRR20D PRR20E PRR23E PRSS33 PRSS48 PRSS55 PRSS56 PRTN3 PSD4 PSENEN PSG1 PSG4 PSG5 PSG6 PSG7 PSG8 PSG9 PSKH2 PSMB11 PSMD3 PSMD5 PSORS1C1 PTCH1 PTCHD3 PTGIR PTGS1 PTPRA PTRH2 PUM3 PYGM QRFP QRSL1 R3HDML RAB38 RAB3GAP1 RAB40AL RAB41 RAB6D RABL2A RABL3 RAI2 RARA RARS1 RASGRP4 RBBP5 RBBP9 RBM19 RBM22 RBM25 RBM28 RBM3 RBM34 RBM39 RBM41 RBM46 RBM6 RBMY1B RBMY1D RBMY1E RBMY1F RBMY1J RCVRN RDH5 RDM1 REC114 REC8 RECQL5 REPIN1 RERG RETN RFC3 RFX4 RFX5 RGS5 RGS7BP RHCG RIMBP3 RIMBP3C RIOK2 RIPK3 RLIG1 RNASEH2C RNF111 RNF112 RNF115 RNF169 RNF183 RNF185 RNF186 RNF43 RNF5 RNF7 ROBO2 ROBO4 RORC RPA2 RPAIN RPF1 RPL21 RPL23 RPL24 RPL37A RPL5 RPS15A RPS6KC1 RPS7 RPSA2 RSL1D1 RSPH10B2 RSPH9 RTBDN RTL1 RTL4 RTN2 RTN4IP1 RTRAF RTTN RUNX1T1 RXFP4 S100A14 S100B S100P S1PR3 SACK1A SARS2 SATL1 SAXO1 SBSN SCARA5 SCARB1 SCARF1 SCART1 SCFD2 SCGN SCIMP SCIN SCN4A SCN7A SCNN1D SCT SDAD1 SDS SEBOX SEC14L1 SELENBP1 SEMA4A SEMA6D SERBP1 SERPINA1 SERPINA2 SERPINA5 SERPINB5 SERPINC1 SERPINF1 SERPING1 SETD4 SETDB1 SF3B3 SFPQ SFT2D3 SGCA SGIP1 SGMS2 SH2B2 SH2D7 SH3TC2 SHF SHISA7 SHISAL1 SHOC1 SHOX SHOX2 SHROOM4 SIGLEC5 SIGLEC8 SIGLEC9 SIRPB2 SIRT2 SIX6 SLC16A11 SLC17A8 SLC18B1 SLC1A5 SLC22A14 SLC22A7 SLC22A8 SLC25A44 SLC25A45 SLC25A53 SLC26A2 SLC26A4 SLC27A5 SLC2A5 SLC2A9 SLC33A1 SLC35A2 SLC38A5 SLC38A9 SLC39A12 SLC41A3 SLC4A1 SLC52A3 SLC6A16 SLC7A9 SLC8A2 SLFN11 SMARCD2 SMIM33 SNAP25 SNCG SNRPC SNRPD1 SNURF SOCS2 SOFU1 SOX14 SOX15 SOX4 SP100 SP110 SP7 SP8 SP9 SPAAR SPACA3 SPACA5 SPAG17 SPATA12 SPATA13 SPATC1L SPCS2 SPDYC SPEF1 SPEGNB SPG11 SPHKAP SPIN2B SPMIP8 SPOCK2 SPOCK3 SPON1 SPRYD4 SRA1 SRC SRPRB SRSF8 SSC4D ST18 STAM STAM2 STAT5A STEAP1B STEAP4 STH STIL STK11IP STMND1 STRA6 STT3A STX1B STYK1 SULT1A1 SULT1A2 SULT1B1 SULT1C2 SUPT16H SYCN SYSRN SYT1 TAC3 TACC1 TACR2 TAF1 TAF12 TAF1A TAF1C TAF7 TAL1 TARS2 TBATA TBC1D2 TBC1D28 TBC1D3F TBC1D3G TBC1D3H TBC1D3I TBCK TBX5 TCF23 TCL1B TCN2 TCP11X1 TDRD1 TDRD15 TEKTIP1 TENT2 TEX12 TEX13D TEX19 TEX26 TEX29 TEX44 TEX48 TEX55 TFAP2E TFCP2 TFF1 TFF2 TFF3 TFR2 TGM1 THBS2 THOC3 THSD7A TIAL1 TIGD4 TIMM10B TIMM23 TKTL2 TLCD3B TLDC2 TLL1 TMBIM1 TMC2 TMEM102 TMEM106A TMEM114 TMEM119 TMEM126A TMEM139 TMEM14A TMEM161B TMEM230 TMEM233 TMEM239 TMEM242 TMEM248 TMEM26 TMEM33 TMEM39A TMEM40 TMEM42 TMEM89 TMEM92 TMF1 TMOD3 TMPRSS12 TMPRSS13 TMSB15A TMSB15B TNFRSF13B TNFRSF1A TNRC6A TNS1 TNXB TOGARAM2 TOLLIP TOMM40L TOR1A TP53AIP1 TP53TG3 TP53TG3C TP53TG3D TPD52L1 TPH1 TPRX2 TRAM1L1 TREH TREM2 TREML4 TRIB3 TRIM16 TRIM17 TRIM27 TRIM29 TRIM36 TRIM50 TRIM61 TRIP11 TRMT10A TRMT2B TRMT6 TRPC3 TRPC5 TRPM1 TRPV1 TSLIG2 TSNAX TSPAN10 TSPAN12 TSPO2 TSPOAP1 TSPYL5 TSSK1B TTLL2 TUBA4B TUBGCP3 TUFT1 TULP1 TVP23A TXNL4B TYROBP TYSND1 U2AF1L4 UBASH3A UBE2U UBE4A UBLCP1 UBN2 UBOX5 UBR1 UBR2 UFM1 UGT3A2 UGT8 UNC45A UNC5CL UPK1A UPK3BL1 UPK3BL2 UQCC6 USE1 USP51 UTP14A UTP3 UTY VAV1 VCAN VDAC1 VGLL4 VHL VILL VIPR2 VMP1 VPREB1 VPS45 VPS50 VSIG10L VSIG10L2 VSNL1 VSX1 VSX2 VTA1 VWA5B1 WDR13 WDR19 WDR46 WFIKKN2 WHR1 WWOX XAGE3 XIAP XKRX XPNPEP2 XPOT XRRA1 XTBD1 YLPM1 YPEL4 ZBED3 ZBTB33 ZBTB40 ZBTB8B ZC3H6 ZC3H7B ZC3HAV1 ZCCHC12 ZCCHC8 ZDHHC1 ZDHHC19 ZFP37 ZFP57 ZFYVE16 ZFYVE26 ZGLP1 ZIC1 ZKSCAN4 ZKSCAN8 ZMYM3 ZMYND8 ZNF134 ZNF136 ZNF138 ZNF14 ZNF155 ZNF160 ZNF182 ZNF184 ZNF189 ZNF207 ZNF221 ZNF223 ZNF234 ZNF253 ZNF266 ZNF268 ZNF283 ZNF302 ZNF311 ZNF331 ZNF343 ZNF345 ZNF385A ZNF43 ZNF439 ZNF45 ZNF480 ZNF543 ZNF546 ZNF550 ZNF573 ZNF613 ZNF620 ZNF630 ZNF649 ZNF665 ZNF671 ZNF681 ZNF684 ZNF69 ZNF711 ZNF723 ZNF724 ZNF737 ZNF738 ZNF763 ZNF790 ZNF804A ZNF836 ZNF883 ZNF92 ZNG1B ZNG1E ZNG1F ZP1 ZSCAN12 ZSCAN22 ZSCAN23 ZSCAN4 ZSWIM1 ZSWIM3 ZWINT
